Paper: PMC9036134 (part 19 of 32)
Gene lists read by software from the paper's tables and supplementary files (Rummagene). Names were converted to human gene symbols, whatever the organism studied; row order is not kept.

Column: mmc7.xlsx-TableS6-Table_S6_Male_ferrets_MEGENA_network_module_composition
Caption: We performed MEGENA on the transcriptomic data corresponding to each sex (Tables S5 and **S6**)  Table S6. Male ferrets: MEGENA network module composition, related to Figure 4
Genes (1170): ABCA6, ABCC1, ABCF2, ABHD14B, ABHD8, ABITRAM, ACAA1, ACAD11, ACAP3, ACO2, ACOD1, ACOX2, ACSF2, ACTR5, ACTR8, ACYP2, ADAM19, ADAMTS14, ADAMTSL5, ADAR, ADAT1, ADISSP, ADORA3, ADRA1B, AEN, AFF1, AGAP2, AGAP3, AGL, AGPAT5, AHCY, AHDC1, AHR, AHRR, AIRE, AKAP7, AKR1A1, AKT1S1, ALDOC, AMIGO3, ANGPTL6, ANKFY1, ANKRD12, ANKRD13B, ANKRD22, ANO8, ANXA9, AOAH, AP3D1, AP3S2, APBB1, APOF, APOL5, APOOL, ARAP2, ARCN1, ARF6, ARHGAP1, ARHGAP10, ARHGAP24, ARHGAP26, ARHGDIB, ARHGEF40, ARID1A, ARID5B, ARL14, ARL5A, ASPSCR1, ATAD1, ATF3, ATF7IP, ATG13, ATN1, ATP10A, ATP13A1, ATRN, ATXN7, ATXN7L3B, AUP1, AXL, AZI2, B3GALNT2, B3GALT4, B3GNT2, B4GALT6, B9D2, BACE1, BAG3, BAG4, BAHCC1, BAIAP2, BAK1, BATF2, BATF3, BAZ1A, BBS9, BCAP31, BCL9, BCLAF1, BCORL1, BFAR, BHLHE40, BLM, BLMH, BLOC1S5, BLOC1S6, BLTP1, BMAL1, BMF, BPNT1, BRCA1, BRD2, BRI3BP, BST2, BTBD6, C17orf58, C21orf91, C2CD5, C2orf42, C3orf38, C4orf36, C9orf72, CACNA1A, CACNA1H, CACUL1, CANT1, CAPN10, CAPN2, CAPNS1, CARD14, CASP10, CASP7, CASP8, CASP8AP2, CASTOR1, CASZ1, CBR4, CBX4, CCDC107, CCDC134, CCDC154, CCDC17, CCDC184, CCDC186, CCDC190, CCDC40, CCDC61, CCDC77, CCDC90B, CCL8, CCNE2, CCNJ, CCNL1, CCP110, CD163, CD274, CD47, CD5L, CD81, CD86, CDC14A, CDC14B, CDC37L1, CDC5L, CDH17, CDHR5, CDK17, CDK19, CDKN2AIP, CDV3, CELF2, CEMIP2, CEP135, CEP152, CEP170, CEP20, CEP70, CEP95, CFAP298, CFAP410, CFAP68, CFLAR, CGAS, CHCHD1, CHD1, CHD7, CHMP5, CHRNB1, CHST14, CIAO2B, CINP, CISD1, CISD3, CKAP5, CKS1B, CLCC1, CLCN1, CLDND1, CLEC10A, CLEC1A, CLEC2A, CLEC2B, CLEC2D, CLEC7A, CLGN, CLINT1, CLIP1, CLIP2, CLK1, CLPP, CMPK2, CMTR1, CMTR2, CMYA5, CNIH1, CNNM4, CNOT4, CNOT8, CNP, COA3, COG6, COG7, COQ2, COQ9, CPEB3, CPLANE1, CPSF2, CPT2, CRACR2A, CREB5, CREBRF, CREBZF, CRLF1, CRNKL1, CRTAP, CRYZL1, CS, CSF1, CSGALNACT2, CSK, CSPG5, CSTF1, CSTF3, CTDP1, CTNNA1, CTRL, CTSO, CUL2, CWF19L2, CX3CR1, CXCL10, CXCL11, CXCL9, CXXC1, CYP51A1, CYREN, DBN1, DCBLD2, DCTN2, DCUN1D4, DDX24, DDX60, DEAF1, DENND1A, DENND2A, DHCR24, DHCR7, DHX36, DHX58, DIPK1B, DLAT, DLGAP4, DMD, DNAAF8, DNAJA2, DNAJB1, DNAJB4, DNAJC9, DOCK10, DOCK2, DOCK4, DONSON, DPCD, DPEP1, DPP9, DPYSL2, DRAM2, DRAP1, DTX3L, DUS4L, DUSP2, DUSP5, DUSP7, DYNC1H1, DYNLT1, ECE1, ECHS1, ECPAS, EEA1, EEF1AKMT3, EFR3A, EGLN1, EHD4, EIF2A, EIF2AK2, EIF2B2, EIF3A, EIF3G, EIF4A2, EIF4G2, EIF5, EIF6, ELAC1, ELF1, ELF2, ELF4, ELMO1, ELMO2, ELP5, EMB, EMC9, ENOPH1, ENTPD2, ENTPD4, EPB41L2, EPC1, EPC2, EPHX1, EPHX3, EPSTI1, ERAP1, ERAP2, ERC1, ESRP1, ETFA, ETFBKMT, ETFDH, ETNK1, ETV2, ETV7, EVA1B, EXOC1, EXOC3L1, EXOC7, EXT1, EZR, FAM120A, FAM13A, FAM13B, FAM171A1, FAM184A, FAM193B, FAM3B, FAM3C, FAP, FAR2, FARP2, FBXL14, FBXO3, FBXO32, FBXO8, FCHO1, FCHSD2, FDPS, FDX1, FEM1A, FGL2, FH, FLI1, FLYWCH1, FMNL2, FMR1, FUT7, FYB1, FYN, GADD45B, GALNT2, GALT, GANC, GAS6, GATAD1, GATAD2A, GATD1, GBP6, GDA, GET4, GGPS1, GHDC, GID4, GLIPR1, GMCL1, GMPPA, GNA14, GNB4, GPAA1, GPATCH11, GPATCH8, GPBP1L1, GPC1, GPR108, GPR141, GPR180, GPR33, GRIPAP1, GRTP1, GSDMD, GSE1, GSPT2, GTF2B, H1-0, H2AZ2, H3-3B, HACD1, HADHA, HAT1, HCAR1, HCFC1, HDAC10, HECTD3, HELZ2, HERC3, HERC5, HERC6, HERPUD1, HES4, HIVEP1, HK2, HLTF, HMOX2, HOMER2, HP1BP3, HPS3, HSD17B6, HSDL1, HSDL2, HSH2D, HUS1, HYAL2, HYKK, ICAM1, IDH3A, IDO1, IER3, IFI27, IFI27L2, IFI44, IFI44L, IFIH1, IFIT2, IFIT3, IFIT5, IGFBP4, IGSF3, IKZF5, IL13RA1, IL15, IL16, IL17REL, IL23A, IL27, IL33R, IL4I1, IL4R, IL6, ING2, INPP5F, INSIG1, INSL6, INTS12, INTS5, IPCEF1, IPO7, IQCE, IQSEC2, IRF1, IRF2, IRF2BP2, IRF3, IRF5, IRF7, IRF9, ISG15, ISG20, IST1, ITGA10, ITGA4, ITGA5, ITGB7, ITPRID2, JAK1, JAK2, KALRN, KANSL1L, KANSL3, KAT2A, KAT7, KATNB1, KBTBD2, KCNAB2, KCNAB3, KCNE3, KCNK6, KCNMB4, KHNYN, KIAA0586, KIF3A, KLF12, KLHDC4, KLHL32, KLRF2, KPNA4, KRR1, KRT8, KYAT1, KYNU, L1CAM, L3MBTL3, LDLRAD4, LGALS3BP, LGALS8, LIF, LIPA, LIPE, LIPT1, LIPT2, LLGL2, LMBR1, LMO2, LPIN1, LRATD2, LRCH4, LRIG1, LRP10, LRRC24, LRRC31, LRRC57, LRRC8C, LSM6, LUZP1, LY6E, LY86, LY9, LYL1, LZIC, MAGI3, MALSU1, MAMLD1, MAN1A1, MAN2A1, MANBA, MANSC1, MAOA, MAP3K13, MAP3K5, MAP3K8, MAP3K9, MAP7D1, MAPK8IP1, MARCHF1, MARCHF5, MARCHF7, MARF1, MAT2B, MAX, MCL1, MCM9, MCRS1, MCU, ME1, ME2, MECP2, MED25, METTL6, MFSD6, MGAT2, MICALL1, MIGA2, MKLN1, MLC1, MLXIP, MNDA, MORC3, MORN4, MOV10, MPG, MPI, MPLKIP, MPST, MRC2, MRFAP1L1, MRGBP, MRPL10, MRPS2, MRPS27, MRPS30, MRPS31, MS4A7, MSN, MSRB2, MTA1, MTFR1L, MTRES1, MUC1, MX1, MX2, MXD3, MYCL, MYLIP, MYO16, MYPOP, N4BP1, NAA15, NAA38, NAP1L2, NAT14, NCAPD3, NDUFS1, NDUFS6, NECAB2, NEDD4, NEIL2, NELFB, NFE2L1, NFKBIE, NFS1, NHLRC1, NID2, NIT2, NLRC5, NLRX1, NMI, NMRK1, NNT, NOL7, NPDC1, NPEPPS, NPR1, NR4A2, NSF, NSUN6, NTAN1, NUAK2, NUBP1, NUCB2, NUDT15, NUDT9, NUP153, NUP205, NUP62, OAS1, OAS2, OAS3, OASL, OGDH, OGFOD1, OGFR, OLR1, OPLAH, ORC2, OSBP2, OSBPL10, OSBPL3, OSBPL9, OTULINL, OVGP1, OXA1L, OXCT1, OXLD1, P2RX4, P2RY1, P2RY11, P2RY14, PABIR1, PABPC1L, PACS1, PAIP1, PAN2, PANX1, PARM1, PARP11, PARP12, PARP14, PARP15, PARP4, PARP9, PBDC1, PBX4, PCDHAC2, PCNX1, PCTP, PDE3B, PDE4B, PDE4C, PDGFRB, PDLIM5, PDP2, PDSS1, PELI1, PEX11B, PEX5, PEX6, PFDN6, PGM2L1, PHF11, PHKB, PHLDB1, PHTF1, PIF1, PIK3AP1, PIK3CA, PIN1, PKP4, PLCD1, PLD2, PLEKHA8, PLEKHF2, PLEKHG1, PLEKHM3, PLK3, PLOD3, PLRG1, PLSCR5, PML, PMPCA, POLA1, POLK, POPDC2, POT1, PPAT, PPFIA3, PPM1L, PPP1CC, PPP1R21, PPP2R1A, PPP2R2A, PPP2R5D, PPP2R5E, PPP4R4, PPP6R1, PRCC, PRDM1, PRMT2IP, PRPF3, PRPF31, PRPF38A, PRR5L, PRRC1, PRRC2A, PRRC2B, PSAT1, PSEN2, PSKH1, PSMB10, PSMB8, PSMB9, PSMD7, PSME1, PSME2, PTGFRN, PTK2, PTOV1, PWWP2A, PXK, QPCTL, QRSL1, R3HDM2, RAB11A, RAB11FIP4, RAB13, RAB29, RAB2B, RAB32, RAB37, RAB40C, RABGGTB, RABL3, RAD18, RAD52, RALGAPA2, RANBP2, RASGEF1A, RASGEF1B, RASL11A, RAVER1, RBBP6, RBCK1, RBM23, RBM26, RBM39, RBM43, RBM8A, RBP7, REC8, REEP3, REEP4, RERE, RET, REXO2, RFESD, RFWD3, RFX2, RGS1, RHBDL1, RICTOR, RIF1, RIGI, RIMOC1, RIMS3, RIN2, RIPK1, RIPK2, RMDN2, RNASE4, RNF138, RNF139, RNF187, RNF20, RNF213, RNF44, RORA, RSAD2, RSBN1, RSRP1, RTP3, RTP4, RUFY3, RUSC1, RXYLT1, S100A1, S100A13, SAMD15, SAMD4A, SAMD9L, SAMHD1, SARNP, SASS6, SAT1, SAYSD1, SBNO1, SCAF11, SCAP, SCARB2, SCLT1, SCUBE1, SCYL1, SDAD1, SDC1, SDHAF1, SDR39U1, SEC23A, SEC31A, SECISBP2, SECTM1, SELL, SENP8, SETD2, SETDB1, SFMBT1, SFR1, SGPP1, SH2D1B, SH3BP4, SH3GLB2, SHFL, SHLD2, SIAH2, SIDT2, SIGLEC1, SIKE1, SIMC1, SIN3B, SKIL, SLAMF8, SLC10A6, SLC11A2, SLC12A4, SLC15A4, SLC16A14, SLC20A1, SLC22A7, SLC25A22, SLC25A29, SLC25A42, SLC25A48, SLC26A2, SLC26A6, SLC30A1, SLC30A6, SLC35B2, SLC35C1, SLC35D2, SLC35F5, SLC37A1, SLC3A1, SLC41A2, SLC46A2, SLC48A1, SLC6A13, SLC71A1, SLC8A1, SLC9A8, SLCO4A1, SLF1, SLX4IP, SMARCA4, SMC2, SMCHD1, SMIM15, SNTB1, SNX21, SNX6, SOCS1, SP100, SPAG17, SPART, SPG11, SPIN1, SPP1, SPPL3, SPRY1, SQSTM1, SREBF2, SRGAP2, SRP72, SRSF10, SSBP2, SSR2, ST6GALNAC4, ST7, ST8SIA4, ST8SIA6, STARD10, STARD13, STARD8, STAT1, STAT2, STAT5A, STEEP1, STING1, STK38, STOML1, STOML2, STRIP2, STT3B, STUB1, STX12, STX5, STX6, STXBP4, SUPT5H, SV2A, SYNGAP1, SYNJ2BP, SYS1, SYTL1, TAB3, TACC2, TACO1, TAF11, TAF13, TAF7, TAF9B, TAGAP, TAGLN, TAP1, TAPBP, TAPBPL, TASL, TATDN1, TBC1D12, TBC1D16, TBC1D2B, TBC1D31, TBK1, TBP, TCAF2, TCF25, TCHP, TCTN3, TDRD3, TDRD7, TEDC2, TENT2, TENT4A, TENT5A, TERF2IP, TET2, TEX264, TFF1, THAP11, THOC2, THRAP3, TIFA, TIGD4, TK2, TLCD1, TLK2, TLR1, TLR8, TM2D2, TM9SF2, TMBIM1, TMCC3, TMED8, TMEM128, TMEM131L, TMEM134, TMEM135, TMEM138, TMEM140, TMEM147, TMEM214, TMEM229B, TMEM259, TMEM41A, TMEM86B, TMEM91, TMPO, TMPRSS2, TNFAIP3, TNFAIP6, TNFSF10, TNFSF13B, TNFSF15, TNIP1, TNIP3, TNNI2, TONSL, TOPBP1, TOR1B, TOR2A, TOR3A, TP53I13, TPRA1, TPRN, TRAF2, TRAF7, TRAFD1, TRANK1, TRAPPC11, TRAPPC4, TREH, TREX1, TRIM14, TRIM21, TRIM22, TRIM25, TRIM33, TRIM38, TRIM47, TRIM5, TRIM56, TRNAU1AP, TSC22D2, TSN, TSPAN2, TSPAN5, TST, TTC13, TTC31, TTC33, TTC9C, TTLL6, TTLL8, TXNL4B, TYK2, TYW2, UBA7, UBE2A, UBE2L6, UBE2Q1, UBE2S, UBE2Z, UBE3A, UBN2, UBXN4, UCK1, UGCG, UGDH, ULK4, UNK, UPRT, UQCC4, USF1, USP12, USP14, USP15, USP19, USP25, USPL1, VAMP5, VAPA, VASH2, VAV3, VCPIP1, VDR, VMA22, VPS13A, VPS13C, VPS37A, VPS54, VPS72, VRK1, VTA1, VWCE, WARS1, WDFY1, WDHD1, WDR25, WDR37, WDR41, WDR44, WDR5, WDR55, WDR7, WDR86, WDSUB1, WEE1, WFS1, WIPF1, WSB2, XRCC6, YAF2, YDJC, YIPF1, YTHDF1, YWHAZ, ZBP1, ZBTB18, ZC3H3, ZC3H4, ZC3HAV1, ZCCHC10, ZCCHC2, ZDHHC9, ZEB1, ZFP62, ZFP64, ZFPL1, ZMYM5, ZNF174, ZNF175, ZNF189, ZNF23, ZNF24, ZNF292, ZNF326, ZNF382, ZNF511, ZNF529, ZNF549, ZNF581, ZNF597, ZNF615, ZNF618, ZNF624, ZNF628, ZNF641, ZNF654, ZNF668, ZNF687, ZNFX1, ZNHIT2, ZNRF1, ZRANB2, ZSCAN23, ZSWIM1, ZSWIM4, ZSWIM7, ZW10

Column: mmc7.xlsx-TableS6-Unnamed_1
Caption: We performed MEGENA on the transcriptomic data corresponding to each sex (Tables S5 and **S6**)  Table S6. Male ferrets: MEGENA network module composition, related to Figure 4
Genes (477): ABCE1, ABL2, ABRAXAS1, ABRAXAS2, ACACA, ACVR2B, ADAM9, ADAMTS6, AFF3, AGO1, ALDH6A1, AMN1, ANKLE2, AP1S3, AP3S1, API5, ARHGAP35, ARL13B, ARMC2, ARMH3, ATG4C, ATM, ATOSA, ATP6V0A2, ATP8A1, ATRX, BACH2, BANK1, BAZ1B, BBOF1, BMPR1B, BRCA2, BRCC3, BRD7, BRIX1, BRMS1L, BROX, BTLA, C11orf65, C1GALT1, C2CD3, C5orf22, CAAP1, CAPN7, CAPRIN1, CARNMT1, CASD1, CBLB, CCDC138, CCDC181, CCDC32, CCDC50, CCDC6, CCDC62, CCDC66, CCDC88C, CCNC, CCNG2, CCNH, CCSAP, CCSER2, CD1C, CD1D, CDADC1, CDC40, CDC42EP4, CDCA7L, CENPC, CENPQ, CEP44, CEP57L1, CETN3, CFAP69, CHAC2, CHD6, CHEK2, CHIC1, CHRNE, CIBAR1, CLASP2, CNOT7, CNOT9, CNR2, CNTNAP5, COIL, COL11A2, CPAP, CPSF6, CRACDL, CSTF2T, CTIF, CUL5, CWC27, DBT, DCAF17, DDHD1, DENR, DHX33, DIABLO, DIPK2A, DIS3, DNAI7, DNAJC24, DPH6, DVL2, DYNC2H1, EDA, EDC3, EFCAB7, EGR3, EIF2AK3, EIF3J, ENPP1, EPHB4, ERLEC1, ESCO2, ESD, ESF1, EXOC6, EXOSC8, FAAP24, FAM133B, FAM81A, FANCB, FBXL17, FCER2, FER, FER1L5, FGD1, FIG4, FIP1L1, FOCAD, FOXO1, FRA10AC1, FUCA1, GATB, GFM1, GLCCI1, GLDC, GLMN, GNPDA2, GNPNAT1, GOPC, GPALPP1, GPR15, GPR160, GRAMD1C, GRSF1, GTF3C3, GTF3C4, GTPBP10, HACD2, HAUS2, HAUS3, HELQ, HIC2, HLA-DOA, HLCS, HORMAD1, HSD17B11, HSF2, HSPA13, HYLS1, ICE2, IFT81, IKZF3, IL17RD, IL7, IMMP1L, IMP4, IPO8, IQCB1, IRF4, ITGB3BP, ITPR2, ITPR3, JAM2, JKAMP, KAT6B, KCNN2, KCTD3, KDM2B, KIAA1328, KIAA1549, KIAA1958, KLHL11, KLHL13, KLHL42, KPNA1, L2HGDH, LANCL1, LARP1, LBH, LINS1, LMAN1L, LNX1, LRTM3, LYAR, LYRM1, MAN2A2, MANEA, MAP3K1, MAP4K5, MAPDA, MAPK8, MAPK9, MEAF6, MEF2C, METTL5, MEX3C, MGAT5, MIGA1, MIMS1, MIOS, MIS18BP1, MKRN2, MMGT1, MNS1, MORN3, MPHOSPH10, MRAP, MRE11, MREG, MRPS35, MRS2, MSI2, MTF2, MTIF2, MTOR, MTRF1, MYEF2, MYOM1, N4BP2L1, NAA16, NAA35, NAE1, NAP1L3, NAPEPLD, NDC80, NEK9, NEU3, NFYB, NIPAL3, NLN, NLRC3, NMD3, NOL11, NR1D2, NSUN3, NUDCD2, OBI1, OCLN, ODR4, OPA1, ORMDL1, OSGEPL1, OTUD3, OXSR1, P2RY10, PARN, PAXBP1, PCDH19, PCMTD1, PDE6D, PDIK1L, PDK1, PDP1, PER2, PGRMC2, PHAX, PHOSPHO2, PIBF1, PLEKHA5, PMS1, PMS2, PNPLA8, PODXL, POFUT1, POGLUT1, POLR2B, POLR3B, PPIL6, PPP2R3A, PPP2R3C, PPP3CB, PPP3CC, PPP4R3A, PPWD1, PRKCE, PRMT3, PRPF40A, PRR29, PSD2, PSIP1, PTPN22, PTPRT, PUS7L, PYGO1, RAB33B, RAB39B, RAD17, RALGPS2, RASGRP1, RASGRP3, RCBTB1, RCN2, RDH10, RDH14, RESF1, RETREG1, RHOQ, RHOT1, RMI1, RNF150, RNF17, RNF4, RNGTT, RNMT, RPUSD2, RTL6, RUBCN, RUBCNL, S100PBP, SAMTOR, SANBR, SBK1, SCNM1, SCRN3, SEMA4F, SEMA4G, SENP6, SEPTIN3, SEPTIN7, SESN1, SETBP1, SLC16A10, SLC24A5, SLC25A14, SLC25A46, SLC35A3, SLC35B3, SLC35B4, SLC35E3, SLC38A1, SLC4A7, SLC66A3, SLC7A1, SLC7A6, SLC9A7, SLX9, SMARCC1, SMC3, SMC6, SMIM14, SNX14, SNX30, SNX4, SORBS3, SPICE1, SPMAP2, SPTBN1, SSB, ST6GAL1, ST7L, STARD9, STK26, STRAP, STRBP, SUGCT, SUPT7L, SUV39H2, SYNC, TAF15, TAF1A, TAF1D, TAF9, TANGO6, TBC1D4, TBC1D9, TBCK, TBL2, TC2N, TCAIM, TCEA1, TEC, TERF1, TEX9, TFAM, TFRC, THAP12, THAP6, THNSL1, THOC5, THRB, TIGD1, TM2D3, TMEM161B, TMEM168, TMEM209, TMEM216, TMEM245, TMEM44, TMEM70, TNFRSF13B, TNPO3, TOGARAM1, TOP2B, TRAPPC3, TRIB3, TRIM59, TRIP10, TRMT10B, TRMT61B, TRPM7, TSPAN7, TSPEAR, TSPYL5, TTC14, TTC28, TUBGCP3, TULP3, UBE2J1, UBE2J2, UBE2Q2, UBL3, UBLCP1, UBXN2A, UNC13C, URB1, USP1, USP13, USP16, USP49, UTP23, UXS1, VASN, VPS50, VSIG4, WBP2NL, WDR64, WDR72, WDR75, WDR82, WFIKKN1, XKRX, XTBD1, YAE1, YEATS4, ZBED5, ZBTB26, ZBTB46, ZC3H14, ZCCHC7, ZCCHC9, ZDHHC21, ZDHHC23, ZFAND1, ZFP2, ZGRF1, ZMPSTE24, ZMYM1, ZNF169, ZNF277, ZNF280D, ZNF354C, ZNF365, ZNF383, ZNF41, ZNF420, ZNF454, ZNF527, ZNF569, ZNF609, ZNF644, ZNF790, ZNF831, ZSCAN16

Column: mmc7.xlsx-TableS6-Unnamed_2
Caption: We performed MEGENA on the transcriptomic data corresponding to each sex (Tables S5 and **S6**)  Table S6. Male ferrets: MEGENA network module composition, related to Figure 4
Genes (1408): AAAS, AAGAB, AAMP, AASDH, ABCB7, ABCB9, ABCC5, ABCD3, ABCD4, ABHD16A, ABHD16B, ABHD17C, ABLIM1, ACAP1, ACBD3, ACHE, ACLY, ACSM3, ACTB, ADAP1, ADCK2, ADCY3, ADGRL1, ADGRV1, ADRB2, ADRM1, AEBP2, AFTPH, AGPAT2, AGPAT3, AGPAT4, AGTRAP, AHNAK, AIG1, AIP, AKAP11, AKAP3, AKAP8, AKAP8L, AKAP9, AKIRIN1, AKR7A2, ALAS1, ALDH9A1, ALG6, ALKBH6, ALPK1, ALS2, AMT, ANAPC1, ANAPC2, ANAPC4, ANAPC7, ANGEL1, ANKRA2, ANKRD17, ANKRD24, ANKRD28, ANKRD39, ANKRD49, ANKRD54, ANKRD66, ANKS1A, ANKS3, ANKZF1, ANXA1, ANXA11, ANXA3, ANXA5, ANXA7, AP1M1, AP3M1, AP4M1, AP4S1, AP5M1, APAF1, APBA3, APC2, APLNR, APPL1, APPL2, AQP10, AQP3, ARF1, ARFIP2, ARGLU1, ARHGAP27, ARHGAP29, ARHGAP30, ARHGAP4, ARHGAP5, ARHGAP9, ARHGEF11, ARHGEF6, ARL10, ARL15, ARPC2, ARPC4, ARRDC2, ARSA, ARV1, ASCC3, ASNS, ASNSD1, ASRGL1, ATE1, ATF1, ATG101, ATG12, ATG4B, ATG4D, ATL2, ATP13A2, ATP2A3, ATP5F1C, ATP6AP1, ATP6V0C, ATP6V0D1, ATP6V1B2, ATP6V1H, ATR, ATXN1, ATXN10, ATXN7L2, AXIN1, B3GLCT, B4GALNT4, B4GALT1, B4GALT3, B4GALT7, BAG5, BAHD1, BAIAP2L1, BAIAP2L2, BBS10, BBS2, BBS7, BCAS2, BCL10, BCL2A1, BCL3, BCL7C, BGLAP, BIN3, BKGD, BLOC1S2, BLTP2, BMAL2, BRAP, BRAT1, BRD9, BRI3, BRIP1, BRME1, BTBD7, BTG1, BUB3, BZW1, C11orf68, C14orf119, C17orf75, C18orf21, C18orf54, C19orf25, C19orf53, C1QB, C1QC, C1orf50, C1orf52, C1orf74, C2orf69, CA5B, CAB39L, CABYR, CACNB2, CAD, CAGE1, CALU, CAMK1D, CAMK2D, CAPG, CARD19, CARF, CARM1, CARS1, CAT, CAVIN3, CBARP, CBX5, CC2D1B, CCAR1, CCAR2, CCDC120, CCDC150, CCDC157, CCDC174, CCDC24, CCDC43, CCDC9, CCRL2, CD160, CD37, CD59, CD63, CD99, CDC23, CDC25B, CDC27, CDC7, CDHR3, CDIN1, CDIPT, CDK7, CDK8, CDKL2, CDKL5, CEBPZ, CEL, CELA1, CENPU, CEP120, CEP128, CEP162, CEP164, CEP170B, CEP19, CEP192, CEP250, CEP290, CEP295, CEP41, CEP57, CEP78, CEP85, CEP89, CERKL, CERS4, CFAP20, CFAP97, CGN, CHAMP1, CHCHD7, CHD1L, CHGA, CHI3L1, CHMP7, CHST13, CIAPIN1, CIB2, CILK1, CIRBP, CLCN4, CLDN15, CLDN25, CLIC1, CLN8, CLP1, CLPB, CLPTM1L, CLPX, CMIP, CMPK1, CMTM7, CNN2, CNOT11, CNOT2, CNPY3, CNPY4, CNTF, CNTNAP1, COA7, COG3, COG5, COL17A1, COMMD9, COMT, COP1, COPS7A, COQ3, CORO1A, COTL1, CPAMD8, CPEB2, CPLANE2, CPPED1, CPSF3, CRCP, CRHBP, CROCC, CRYBG2, CSE1L, CSF3R, CTC1, CTDSPL2, CTNND1, CTPS2, CTTN, CUBN, CUL1, CWC15, CWC22, CWF19L1, CYBA, CYBC1, CYP2R1, DAAM1, DAG1, DAPK3, DARS1, DBF4, DBNDD2, DBNL, DCDC1, DCHS1, DCPH1, DCST2, DDRGK1, DDX20, DDX46, DDX52, DECR2, DEDD, DEDD2, DENND10, DENND1B, DENND1C, DENND6B, DEPP1, DERL1, DGCR2, DGCR8, DGKE, DHRSX, DHX29, DIPK1A, DISP1, DLG1, DLG3, DMTF1, DNAAF1, DNAH17, DNAJB14, DNAJB9, DNAJC16, DNAJC17, DNAJC2, DNAL4, DNM1L, DNMT3A, DNTTIP2, DOCK3, DOP1A, DOT1L, DPF2, DROSHA, DSE, DTX2, DTX3, DUS3L, DUSP19, DYRK2, DZANK1, E2F5, E4F1, EARS2, ECHDC3, EDEM2, EFEMP2, EFHD2, EFR3B, EHBP1L1, EHD1, EHHADH, EI24, EIF1AD, EIF2AK4, EIF2B3, EIF2B5, EIF4EBP1, EIF4G1, EIPR1, ELK3, ELP1, EMC1, EME2, ENO3, ENTR1, EPHB6, EPHX2, EPM2AIP1, EPN1, EPS8L1, ERBB2, ERCC6, ERCC8, ERGIC3, ERI1, ERI2, ERLIN2, ESS2, ETAA1, ETS1, EXO5, EXOC3, EXOG, EXOSC3, EXTL2, FAAP100, FAHD1, FAIM, FAM107B, FAM110A, FAM114A1, FAM114A2, FAM120C, FAM135A, FAM149B1, FAM161A, FAM168A, FAM174A, FAM216A, FAM222B, FASTK, FASTKD5, FBXL15, FBXO22, FBXO28, FBXO4, FBXO46, FBXO7, FBXW5, FGD6, FGFR1OP2, FGGY, FGR, FHIP2B, FHL3, FITM1, FLVCR1, FNBP1L, FNDC3A, FNIP1, FOLH1, FPGS, FPGT, FRMD8, FSAF1, FXR2, FZR1, G0S2, G2E3, GAA, GABPB1, GALC, GALNT11, GALNTL5, GART, GCFC2, GDAP2, GDI1, GDPD3, GEMIN5, GEMIN6, GET1, GFI1, GFPT2, GGA1, GGCX, GGH, GIN1, GJA1, GJD4, GLCE, GLIPR2, GLYR1, GMFG, GMNN, GNA15, GNAI2, GNB2, GNL2, GNPAT, GNPDA1, GNPTAB, GOLM2, GPA33, GPAM, GPATCH2L, GPATCH3, GPBAR1, GPM6A, GPR146, GPR52, GRAMD1B, GRK2, GRN, GSPT1, GSTCD, GTF2F1, GTF2H1, GTF2I, GTF3C1, GTF3C5, HACD3, HACL1, HACL2, HAUS1, HAUS8, HCK, HCLS1, HCRTR1, HDAC1, HDGF, HDHD2, HEATR3, HEATR5B, HEATR6, HEMK2, HERPUD2, HGS, HIBCH, HIRA, HMG20A, HMGCR, HMGXB4, HNRNPU, HOOK1, HOOK2, HSF4, HSPA4L, HSPA9, HSPB1, HTATIP2, HTR3B, IARS1, IARS2, ICE1, IER5, IFFO1, IGHMBP2, IGSF10, IGSF9, IL15RA, IL17RA, IL1RN, IL40, IL9R, ILF3, IMPA1, ING5, INO80E, INPP1, INPP5D, INPP5J, INSR, INTS13, INTS2, INTS4, INTS8, INVS, IP6K2, IPO9, IPPK, ITGA8, ITGB2, ITPKC, ITPRIP, IWS1, JADE1, JAML, KAT8, KCNH2, KCNIP2, KCNQ1, KCTD13, KCTD5, KCTD6, KDELR3, KHDC4, KIAA1191, KIAA2013, KICS2, KLF15, KLF7, KLHL15, KLHL36, KRI1, KRT10, KRT80, KRTCAP3, KTN1, LACTB2, LAMTOR1, LAMTOR4, LAMTOR5, LAPTM4B, LAPTM5, LARP4, LATS1, LCA5, LCMT2, LEMD2, LENG1, LEPROTL1, LIN37, LIN9, LIPF, LITAF, LMAN2, LMBRD1, LMF2, LMNTD2, LNX2, LPCAT3, LRBA, LRCH3, LRP5, LRRC1, LRRC39, LRRC41, LRRC42, LRRC43, LRRC47, LRRC59, LRRCC1, LSM10, LSM11, LSP1, LST1, LTB, LTBP4, LTBR, LTN1, LUC7L3, LY96, LYPLA1, LYSMD1, MADD, MAGED1, MAMDC4, MAMSTR, MAN1B1, MANSC4, MAP10, MAP1S, MAP2K2, MAP3K10, MAP3K11, MAP3K12, MAP4K3, MAP4K4, MAP6D1, MAPK14, MAPK3, MAPKAPK5, MARCHF8, MARS2, MATCAP2, MB, MBOAT7, MBTPS1, MCM7, MCOLN3, MCUR1, MDFIC, MED16, MED17, MED20, MED6, MED8, MED9, MEGF11, METRNL, METTL15, MFAP1, MFNG, MFSD1, MFSD12, MFSD8, MGAT1, MIB2, MID1IP1, MIEN1, MIF4GD, MISP, MLEC, MLH1, MMUT, MOB1B, MOB3A, MOB3B, MOCS3, MORN1, MPDU1, MPHOSPH9, MPP7, MPZL3, MRFAP1, MRPL16, MRPL24, MRPL39, MRPL49, MRPS10, MRTFB, MSH2, MTCH1, MTERF1, MTFMT, MTMR12, MTMR14, MTMR2, MTO1, MTR, MTRF1L, MUL1, MUS81, MVB12A, MVP, MYBPC2, MYH9, MYNN, MZF1, NAA50, NAALAD2, NADK, NAPA, NAPRT, NBEA, NCBP1, NCSTN, NDRG3, NDUFAF5, NEK3, NEMF, NET1, NFAM1, NFATC2, NFE2, NFKBIA, NFKBIB, NFXL1, NFYC, NGRN, NHLRC3, NIPA1, NIPSNAP1, NIT1, NLE1, NLK, NOA1, NOAZFP, NOL8, NOL9, NOM1, NOP9, NOSIP, NOTCH1, NOX1, NR1H2, NR2C1, NR2E1, NR4A1, NRBF2, NRN1, NSD3, NSMCE4A, NT5DC3, NTAQ1, NUCB1, NUDCD3, NUDT12, NUDT13, NUDT19, NUDT3, NUDT4, NUP107, NUP133, NUP155, NUP210, NUP42, NUP50, NUP58, NYX, OBSL1, OCEL1, OGFOD2, OGFRL1, OLFML3, ORAI3, OS9, OSER1, OSGIN1, OSTM1, OTUD6B, P4HA2, P4HA3, PAAF1, PACSIN2, PACSIN3, PAK1IP1, PANK4, PAOX, PARP16, PATJ, PBX2, PCGF3, PCGF6, PCID2, PCM1, PCMT1, PCNX4, PDCD4, PDCD6, PDCL, PDLIM2, PDS5A, PDZD9, PEG3, PER3, PEX1, PEX11A, PEX14, PEX26, PEX3, PFAS, PGAP2, PGBD1, PGLS, PGS1, PHACTR4, PHC2, PHKA2, PIEZO1, PIGC, PIGX, PIK3C2A, PIK3C3, PIK3R1, PITPNC1, PITRM1, PIWIL4, PKN1, PKN2, PLA2G4A, PLA2G7, PLCB3, PLEKHG6, PLEKHN1, PLEKHO2, PLIN3, PLPBP, PMF1, PMPCB, PNISR, PNPLA6, POFUT2, POGK, POLA2, POLDIP3, POLG2, POLH, POLI, POLM, POLR2E, POLR3A, POLR3F, POMT1, POMT2, POU6F1, PP2D1, PPIL4, PPP1R13B, PPP1R15B, PPP1R2, PPP1R26, PPP1R9B, PPP2R3B, PPT1, PRDM4, PRDX5, PREB, PRIM1, PRKAG1, PRKDC, PRKX, PRMT2, PRMT6, PRNP, PROP1, PRP4K, PRPF38B, PRPF39, PRPF6, PRR12, PRR13, PRR36, PRSS53, PSD4, PSMD13, PSME3IP1, PSPH, PSTPIP1, PTBP2, PTCH1, PTCHD4, PTGS1, PTMS, PTPDC1, PTPRE, PTRHD1, PTTG1IP, PUDP, PUM1, PURA, PURG, PXMP4, PXN, QRICH2, QSER1, QSOX2, QTRT1, RAB12, RAB20, RAB22A, RAB2A, RAB35, RABAC1, RABEP2, RAD51, RAD51C, RADIL, RALB, RALBP1, RALGAPA1, RALY, RAP1GDS1, RARA, RARS2, RASA3, RASAL1, RASSF7, RASSF8, RBBP4, RBBP7, RBFA, RBFOX2, RBM10, RBM22, RBM28, RBM42, RBM45, RBM46, RBMX2, RCE1, RDH5, RDX, RECQL, RELL2, RELT, RER1, REV1, RFC4, RGS19, RGS3, RHBDD2, RHBDF2, RHOA, RHOBTB1, RHOC, RHOG, RIBC1, RIC3, RIC8A, RINT1, RIOX2, RLIG1, RNASE6, RNF13, RNF130, RNF141, RNF145, RNF220, RNF26, RNF32, RNF41, RNFT1, RNH1, ROM1, RPAP3, RPGR, RPP21, RPRD1B, RPS6KB2, RPS6KC1, RRAD, RRAGB, RRAGC, RRAS, RRAS2, RRP7A, RSPRY1, RTF2, RTN4IP1, RTN4RL1, RUNX1, RUNX2, RUSF1, RXRB, RYR1, RYR2, S1PR1, SAFB, SAFB2, SAMD14, SAP30BP, SAR1B, SART1, SART3, SBF2, SBNO2, SCAMP1, SCAMP2, SCML1, SCPEP1, SCYL3, SDE2, SEC22A, SEC23IP, SEC61A2, SELENOI, SELENOS, SELP, SEPSECS, SEPTIN11, SERPINA1, SERPINB2, SERPINB7, SERPINB9, SERPING1, SETD4, SETX, SF3B2, SFXN1, SFXN4, SGK1, SGSM2, SGSM3, SH2B1, SH2D3C, SH3BGRL3, SHARPIN, SHKBP1, SHROOM2, SIK2, SIRT2, SIRT3, SIRT6, SKP2, SLAIN1, SLAMF1, SLC10A7, SLC11A1, SLC16A3, SLC18B1, SLC25A11, SLC25A27, SLC2A6, SLC31A1, SLC33A1, SLC35A2, SLC35H1, SLC38A10, SLC39A1, SLC39A7, SLC3A2, SLC45A4, SLC46A1, SLC61A1, SLC66A2, SLC9A5, SLC9A6, SLC9A9, SLU7, SMARCAD1, SMC4, SMC5, SMIM12, SMPDL3A, SMS, SMYD4, SNAP29, SNAPC1, SNAPC3, SNAPC4, SNIP1, SNRNP70, SNW1, SNX12, SNX20, SNX22, SNX24, SOAT2, SOCS3, SOWAHD, SOX4, SPAG1, SPATA2, SPATA31H1, SPATA7, SPDL1, SPECC1L, SPI1, SPRTN, SPRYD3, SRBD1, SREK1IP1, SRF, SRFBP1, SRPK1, SRPRB, SRR, SRRD, SRSF11, SRSF3, STAC3, STAG1, STARD4, STARD5, STAT5B, STIL, STK24, STK3, STK32C, STK40, STMN3, STRADA, STRN3, STX4, SUGP1, SUN2, SUPT20H, SUPT4H1, SURF6, SUV39H1, SUZ12, SWT1, SYDE1, SYNPO, TAF12, TAF1C, TAF2, TAF5, TARBP1, TASOR, TAX1BP3, TBC1D10C, TBC1D20, TBC1D22A, TBCB, TBCE, TCEANC2, TCERG1, TCF12, TCF7L2, TCIRG1, TCP11L1, TDRD9, TEAD2, TEDC1, TERF2, TEX10, TEX14, TFAP4, TFB1M, TFE3, TFIP11, TGFB1, THADA, THAP1, THAP5, THOC1, THOC3, TIA1, TIAL1, TICAM1, TIMELESS, TIMM8B, TIMM9, TIMMDC1, TLE3, TLN1, TLNRD1, TLR3, TMC8, TMED7, TMEM109, TMEM115, TMEM127, TMEM163, TMEM184B, TMEM184C, TMEM185B, TMEM208, TMEM222, TMEM268, TMEM62, TMEM67, TMEM87A, TMEM87B, TMEM92, TMOD3, TMTC3, TNF, TNFRSF1B, TNFSF14, TNIP2, TNK2, TOLLIP, TOR1AIP1, TOR4A, TOX4, TP53BP1, TP53BP2, TPCN1, TPM1, TPP2, TRADD, TRAF1, TRAK1, TRAPPC9, TRDMT1, TREM2, TREX2, TRIB2, TRIM66, TRIM8, TRIOBP, TRIR, TRPC1, TRUB1, TSC22D4, TSEN2, TSGA10, TSLIG3B, TSLIG3C, TSPAN14, TSPAN3, TTC21B, TTC39C, TTF2, TTI1, TTI2, TTYH3, TUBE1, TUBGCP5, TUT4, TVP23B, TWSG1, TXLNA, TXLNG, TXN2, TXNDC15, TYROBP, U2SURP, UBA2, UBA5, UBAP2L, UBQLN4, UBXN1, UFL1, ULK3, UNC119, UNG, UPF2, UPF3B, UPP1, UQCRC1, URB2, URGCP, URI1, USHBP1, USP31, USP37, USP38, USP51, USP54, USP8, UTP25, UTP3, VAC14, VARS2, VASP, VEZT, VGLL4, VPS16, VPS45, VPS9D1, VWA5A, WBP11, WDPCP, WDR11, WDR13, WDR20, WDR33, WDR35, WDR36, WDR83, WDR91, WRAP53, WRN, WRNIP1, WWC3, XAB2, XPNPEP1, XPO1, XPO4, XPOT, XRCC1, XRCC3, XRN2, YARS2, YEATS2, YIF1A, YIPF3, YJEFN3, YJU2, YLPM1, YRDC, YTHDC2, ZBBX, ZBTB11, ZBTB2, ZBTB39, ZBTB48, ZBTB7A, ZBTB7B, ZC3H8, ZCCHC4, ZCWPW1, ZCWPW2, ZDHHC17, ZDHHC3, ZFHX2, ZFP30, ZFPM1, ZFTRAF1, ZKSCAN8, ZMYM4, ZMYM6, ZNF10, ZNF134, ZNF140, ZNF142, ZNF143, ZNF154, ZNF2, ZNF215, ZNF219, ZNF260, ZNF268, ZNF274, ZNF329, ZNF331, ZNF335, ZNF345, ZNF346, ZNF354A, ZNF397, ZNF444, ZNF446, ZNF451, ZNF467, ZNF469, ZNF516, ZNF518A, ZNF526, ZNF554, ZNF572, ZNF574, ZNF576, ZNF577, ZNF583, ZNF606, ZNF639, ZNF652, ZNF674, ZNF677, ZNF683, ZNF688, ZNF692, ZNF7, ZNF711, ZNF770, ZNF784, ZNF787, ZNF789, ZNF793, ZNF829, ZNF835, ZNF837, ZNF865, ZNF875, ZSCAN30, ZSWIM3, ZSWIM9, ZXDC, ZYG11B, ZYX

Column: mmc7.xlsx-TableS6-Unnamed_3
Caption: We performed MEGENA on the transcriptomic data corresponding to each sex (Tables S5 and **S6**)  Table S6. Male ferrets: MEGENA network module composition, related to Figure 4
Genes (10): ABHD17A, CIZ1, CSRP1, GPS1, HMG20B, KLHL27, MOSPD3, PPDPF, RNF126, VPS51

Column: mmc7.xlsx-TableS6-Unnamed_4
Caption: We performed MEGENA on the transcriptomic data corresponding to each sex (Tables S5 and **S6**)  Table S6. Male ferrets: MEGENA network module composition, related to Figure 4
Genes (316): ABHD4, ABI3, ACSL1, ACYP1, ADD2, AGK, AGO2, AHSP, AKT3, ALAD, ALAS2, AMFR, ANK1, ANP32E, AP1M2, AP2A2, AP2M1, AQP1, ARL4A, ASB1, ASCC2, ASIC4, ATOX1, ATP5IF1, ATP5MJ, ATP5PF, BCDIN3D, BCL2L1, BECN1, BIRC2, BLVRB, BPGM, BSDC1, BTBD19, BTN1A1, BTRC, C11orf71, C1D, C9orf78, CA2, CACNB1, CALCOCO1, CARHSP1, CBX3, CCNDBP1, CDC34, CDIP1, CDK2AP1, CDKN2D, CDKN3, CDR2, CEP83, CETN2, CHMP4B, CIMAP1B, CLIC2, CLUH, CMAS, CNBP, CNPPD1, COMMD6, COPE, COX6B1, CPOX, CRAT, CST6, CTNNBL1, CTSE, CTU1, CUL4A, CYB5A, DAD1, DCAF12, DCAF6, DCUN1D1, DHRS3, DMAC2L, DMTN, DNAJA4, DNAJB2, DNASE2, DYRK3, E2F2, ECH1, EGR2, EIF1B, EIF2AK1, EIF4H, ELAVL1, ELMO3, ELOB, ENDOD1, EPB41, EPB42, ERMAP, FAM117A, FAXDC2, FBXO31, FECH, FHDC1, FKBP8, FRRS1, FUBP3, GABARAPL2, GATA1, GCAT, GCH1, GHITM, GLRX2, GLRX5, GLUL, GLYATL2, GNA12, GPX1, GUK1, H2AC25, HAGH, HAX1, HBB, HBQ1, HBS1L, HBZ, HDIP1, HEBP1, HIPK1, HMBS, HMGCL, HNRNPUL1, HOMEZ, IDH3G, IFRD2, IFT74, IGF2BP2, ISCA1, JAZF1, JUND, KAT2B, KCTD2, KEL, KLF1, KLHL7, KRCC1, LDHD, LGALS1, LRRC28, MACO1, MARCHF2, MARCHF3, MBOAT2, MED28, MEMO1, MFF, MFHAS1, MGLL, MICAL2, MIMS2, MKRN1, MPP2, MRPL14, MRPL53, MRPS21, MYCT1, NAA30, NANP, NARF, NCOA4, NDUFB9, NDUFS3, NDUFS8, NEU2, NFIX, NGEF, NME4, NMNAT3, NOSTRIN, NSD2, NT5C3A, NUDT6, NUP214, NXPE3, OPA3, OTUD5, PABIR3, PABPC3, PAIP2, PAM16, PAQR9, PCBP2, PDAP1, PHOSPHO1, PIGU, PINK1, PITHD1, PKLR, PLPP5, PLVAP, PON2, PON3, PPM1A, PPP1CB, PRDX2, PSD3, PSMD4, PSMF1, PTPA, PTPRN, R3HDM4, RAB3IL1, RAD23A, RANBP10, RAP1A, RBM38, RBP1, RBX1, RCOR2, REX1BD, RIOK3, RMND5A, RNF10, RNF11, RNF123, RNF14, RNF181, RNF19B, RPL36AL, RPL38, RPS29, RUNDC3A, SC5D, SCGB1A1, SEPTIN4, SFT2D3, SHISA5, SLC22A5, SLC25A1, SLC25A39, SLC2A8, SLC35A4, SLC38A5, SLC43A1, SLC44A2, SLC4A1, SLC6A9, SMPDL3B, SMTNL1, SMYD1, SNCA, SNRPD2, SNX15, SORBS1, SOX6, SPECC1, SPHK1, SPINK4, SPTA1, SPTB, SSX2IP, STK11, STRADB, SULT1C4, TBCEL, TENT5C, TFDP2, TMCC2, TMOD1, TPGS2, TPM3, TPT1, TRAIP, TRIAP1, TRIM10, TRIM58, TROAP, TSG101, TSPAN33, TSPO2, TSPYL1, TTC1, TTC16, TTC7B, TUBA4A, TUBB4A, TUBB4B, TXNDC17, TXNL1, UBA52, UBAC1, UBAP2, UBB, UBE2B, UBE2K, UBE2O, UBE2R2, UBXN6, UCP2, UQCRQ, URM1, UROD, USF2, USP20, USP7, VAMP4, VAMP8, VDAC3, VIL1, WBP2, WFDC1, YBX1, YOD1, ZBTB44, ZFAND2B, ZFAND6, ZG16, ZMAT2, ZNRD2, ZSCAN18
